Paper: PMC2694132
Source: Rummagene, which extracts columns of genes from supplementary tables. Genes are given as human symbols even where the study used another organism, and not in the table's order.

Column: v1.xml-Table_1-UGT
Genes (6): UGT1A8, UGT1A3, UGT1A7, UGT1A9, UGT2B17, UGT1A10
